Paper: PMC6342237
Gene lists read by software from the paper's tables and supplementary files (Rummagene). Names were converted to human gene symbols, whatever the organism studied; row order is not kept.

Column: CTS-12-20.nxml--CYP_isozymes
Caption: The potential of evocalcet to induce CYP**1**  Induction of CYPs mRNA in human hepatocytesDonor 1CYP1A2CYP2B6CYP2C8CYP2C9CYP2C19CYP3A4
Genes (6): CYP1A2, CYP2B6, CYP2C19, CYP2C8, CYP2C9, CYP3A4
